Paper: PMC8755833 (part 2 of 2)
Gene lists read by software from the paper's tables and supplementary files (Rummagene). Names were converted to human gene symbols, whatever the organism studied; row order is not kept.

Column: 41467_2021_27704_MOESM4_ESM.xlsx-DLBCL_CNAs-Unnamed_2
Caption: genes listed in the Cancer Gene Census19 (Fig. 1c, upper panel and Supplementary Data **2**)  Supplementary Data 2
Genes (149): ACAP2 API5 ARHGEF3 ARID1B ATP13A3 BACH2 BCL2L12 BRAF CCM2 CCND3 CD180 CD47 CDC37L1 CDK19 CENPV CEP97 CFAP251 CHD1 CHD9 CMSS1 CMTR1 COQ2 CSDE1 CTSE CUX1 DDX6 DGKG DNAJC15 DYM EBF1 ELF1 EXOC2 EZH2 FLAD1 FNBP1 FOXO1 FOXP1 FYN GFOD1 GLO1 GMDS GNB1 HIVEP2 HMBS IER5 IGF2BP3 IL12A ING1 IPO7 IRAG2 IRF2 ITPKB KANSL2 KPNA3 LRCH1 LSM14A MAN1A1 MAP3K1 MAPRE2 MAST4 MBP METAP2 MLLT3 NAA16 NAP1L1 NCBP1 NEDD4L NFATC1 NOD2 NR1H2 NR2C2 NUAK2 NUP210 OARD1 OSBPL3 PCED1B PGAP2 PHIP PNISR POLI POLR1C POU2AF1 PPP1CA PRIM2 PRIMPOL PSPC1 PTBP3 PTPN2 RABGAP1L RAF1 RALGPS2 RAPGEF5 RB1 RCBTB2 RCSD1 RELT RFC4 RHOA RNASEH2B RNLS RPN1 SCML4 SDCCAG8 SEC11C SEC63 SENP1 SENP6 SERP1 SESN1 SETD2 SGK1 SH3BP5 SLC25A19 SLC35E3 SLC38A1 SMARCC1 SMCHD1 SNRNP70 SNX2 SNX9 SOX4 SOX5 ST6GAL1 STK24 STX17 STX8 SUSD3 SWAP70 TBCA TBCC TBL1XR1 TCF4 TGFBR2 TGIF1 TMEM243 TMPO TRAF3 TRAF3IP3 TRAK1 UBE2N VWA8 WASF2 WDR82 XPOT XXYLT1 YWHAE ZFAND3 ZNF268 ZNF516

Column: 41467_2021_27704_MOESM4_ESM.xlsx-DLBCL_CNAs-Unnamed_3
Caption: genes listed in the Cancer Gene Census19 (Fig. 1c, upper panel and Supplementary Data **2**)  Supplementary Data 2
Genes (2172): AAAS AACS AASDHPPT ABCA6 ABCA9 ABCB10 ABCB4 ABCG1 ABHD10 ABHD13 ABHD3 ABHD6 ABRACL ABRAXAS1 ABT1 ACAA2 ACAD9 ACADVL ACAP1 ACAT1 ACBD3 ACP3 ACSL1 ACTL6A ACTMAP ACTN2 ACTN4 ACTR3B ACTR6 ACTR8 ACVR2A ADAM19 ADCK2 ADCY7 ADGRG6 ADNP2 ADPRH ADPRM ADSS2 AFG3L2 AHI1 AIG1 AIM2 AIMP2 AIP AK3 AKAP10 AKAP7 AKIRIN2 AKTIP ALCAM ALDH3A2 ALDH5A1 ALG2 ALG5 ALG8 ALKBH2 ALOX5AP AMD1 AMFR AMIGO2 ANAPC13 ANAPC15 ANAPC5 ANGEL2 ANKLE2 ANKRD10 ANKRD12 ANKRD13A ANKRD22 ANKRD27 ANKRD37 ANKRD7 ANLN ANO3 ANXA6 AP1S1 AP2S1 AP4B1 AP4M1 APEH APOA1 APOA2 APOC3 APOD APPL1 ARF4 ARF5 ARFIP2 ARGLU1 ARHGAP15 ARHGAP18 ARHGAP24 ARHGEF7 ARID2 ARID4B ARIH2 ARK2N ARMC10 ARMC12 ARMC8 ARPC1A ART3 ARV1 ASCC3 ASF1A ASH1L ASNS ASPM ASPN ASRGL1 ASTE1 ATAD1 ATF1 ATF5 ATF6 ATG10 ATG101 ATG5 ATOX1 ATP1B1 ATP23 ATP2B1 ATP2B4 ATP5F1A ATP5F1B ATP5MC2 ATP5MG ATP5PF ATP6V1F ATPAF2 ATPSCKMT ATR ATRIP ATXN7 ATXN7L3B AUNIP AURKB AUTS2 B3GALNT1 B3GLCT B4GALT3 B4GALT4 B4GALT6 BAD BAG2 BAIAP2L1 BANF1 BAP1 BASP1 BAX BAZ1B BBLN BBOX1 BBS10 BBS2 BBX BCAS2 BCAT2 BCDIN3D BCL2 BCL7A BCL7B BCLAF1 BDH1 BEND3 BET1 BET1L BHLHE40 BICRAL BLZF1 BMP2K BMP6 BNIP1 BOD1 BOD1L2 BOLA1 BORA BORCS5 BPHL BPNT1 BRAT1 BRCA2 BRD3OS BRD7 BRI3 BRI3BP BRMS1 BROX BRPF1 BRWD1 BTBD10 BTG2 BTLA BUD13 BUD23 BUD31 BYSL BZW2 C11orf24 C11orf58 C12orf43 C12orf75 C18orf21 C18orf54 C1QBP C1orf115 C1orf198 C1orf74 C21orf91 C3 C3orf62 C3orf70 C5orf15 C5orf46 C6orf120 C6orf89 C7 C7orf57 C9orf78 CAAP1 CAB39L CABLES1 CACNA1D CAMLG CAMP CAMSAP2 CAND1 CAND2 CAPN1 CAPN12 CAPN2 CAPNS1 CAPRIN1 CARD6 CARS1 CARS2 CASD1 CASP3 CAVIN3 CBLL1 CBLN2 CBX3 CBX5 CCDC106 CCDC12 CCDC126 CCDC15 CCDC167 CCDC174 CCDC191 CCDC28A CCDC34 CCDC50 CCDC51 CCDC59 CCDC68 CCDC86 CCNB1 CCNC CCNDBP1 CCNE1 CCNL2 CCNT1 CCT2 CCT3 CCT5 CCT6A CD109 CD164 CD1A CD2 CD200 CD274 CD37 CD44 CD46 CD55 CD58 CD70 CD79A CD81 CD82 CD83 CDADC1 CDAN1 CDC16 CDC23 CDC25A CDC25C CDC40 CDC50A CDC5L CDC73 CDCA5 CDK14 CDK2 CDK2AP2 CDK4 CDK5 CDK5RAP2 CDK6 CDK7 CDK8 CDKN1B CDKN2AIP CDYL CEBPG CELSR3 CENPK CENPL CENPQ CENPU CENPW CEP162 CEP19 CEP192 CEP290 CEP57 CEP63 CEP70 CEP76 CEP85L CFAP300 CFAP44 CFAP68 CFH CFHR2 CGGBP1 CHAMP1 CHCHD2 CHCHD4 CHCHD6 CHDH CHEK1 CHFR CHID1 CHKA CHMP2A CHN2 CHODL CHORDC1 CHP1 CHSY3 CIC CILK1 CIP2A CIT CKAP2 CKAP5 CLASRP CLDN10 CLEC10A CLIC6 CLK2 CLP1 CMTM7 CMTM8 CNBP CNDP2 CNEP1R1 CNIH3 CNOT10 CNOT3 CNPY3 CNST CNTN3 COA1 COA4 COA6 COG2 COG3 COG5 COG6 COMMD10 COPA COPB1 COPB2 COPG1 COPG2 COPS3 COPS6 COPZ1 COQ10A COQ4 COQ5 COQ9 COX10 COX20 COX6B1 COX7A2 COX7C COXFA4 CPAP CPED1 CPNE5 CPSF4 CR1L CRADD CRBN CREB3L4 CREBL2 CRISP2 CRK CRNN CRP CRYBG3 CRYGS CSKMT CSNK2A2 CSTB CSTF3 CSTPP1 CTDP1 CTR9 CUL1 CUL4A CUX2 CWC15 CWF19L2 CXCR5 CXXC1 CYB5D1 CYB5D2 CYB5R2 CYCS CYLD CYP2R1 CYREN CYSTM1 DAAM2 DALRD3 DAP DARS2 DAZL DBF4 DCAF1 DCAF8 DCBLD1 DCLRE1B DCPH1 DCTD DCTN2 DCUN1D2 DCUN1D5 DDB1 DDIAS DDIT3 DDX10 DDX23 DDX41 DDX54 DDX59 DDX60 DEDD DEDD2 DEGS1 DEK DENND1B DENND1C DENND5A DENND6A DENR DEPDC1B DERL2 DESI2 DFFB DHFR2 DHX29 DIAPH3 DIRAS2 DIS3 DLAT DLD DLG1 DLG2 DLGAP1 DMAC2 DNAAF5 DNAI7 DNAJA2 DNAJB11 DNAJB9 DNAJC17 DNAJC19 DNAJC2 DNAJC3 DOLK DONSON DPAGT1 DPH3 DPM2 DPM3 DPT DPY19L1 DPY19L3 DPYSL3 DRC10 DROSHA DSG2 DTX1 DTX3L DTX4 DUS4L DUSP10 DUSP12 DUSP22 DYNC1I1 DYNC1LI1 DYNLT1 DZIP3 E2F8 EAF1 ECH1 ECHDC1 ECI2 ECSCR EEF1A1 EEF1AKMT1 EEIG1 EEPD1 EFHC1 EGFLAM EHD1 EHHADH EI24 EID2 EID2B EIF1B EIF2A EIF2AK1 EIF2B1 EIF2B5 EIF3B EIF3J EIF3K EIF5A ELAC2 ELAPOR2 ELOVL5 ELP2 ELP4 ELP5 ELP6 EMC6 EML2 ENOSF1 ENPP5 ENSA EP400 EPB41L2 EPDR1 EPHB1 EPM2AIP1 EPRS1 ERCC1 ERCC2 ERCC5 ERO1B ERP44 ESCO1 ESD ESPL1 ESYT2 ETFB ETFDH ETV5 EXOC8 EXOSC5 EXOSC8 EXT2 EZR F5 FAABTP FABP6 FADD FAM120AOS FAM120B FAM149A FAM162A FAM184A FAM216A FAM220A FAM221A FAM3C FAM76B FARS2 FAS FASTK FASTKD3 FASTKD4 FBL FBXL13 FBXL2 FBXL4 FBXL7 FBXO15 FBXO21 FBXO28 FBXO30 FBXO45 FBXO46 FBXO8 FCGR2B FCMR FCRL2 FCRL3 FCRL5 FCRLA FCRLB FDPS FECH FEZ1 FGD6 FIBIN FIBP FIG4 FIGNL1 FIRRM FIS1 FKBP2 FKRP FKTN FMO2 FMO3 FMO4 FMOD FNDC1 FNDC3A FNIP2 FOLH1 FOXO3 FOXRED1 FRG1 FRY FSAF1 FUCA2 FUZ GABPB2 GALNT1 GALNT10 GALNT15 GALNT2 GANC GAPT GATD1 GATD3 GBE1 GCNT2 GET1 GFPT2 GGA3 GGCT GGPS1 GID4 GINM1 GINS3 GKAP1 GLCCI1 GLE1 GLI3 GLIPR1 GLOD4 GLRX GLRX2 GLT8D1 GLUD1 GMNN GMPS GNA12 GNB2 GNL3 GNPAT GOLGA2 GOLGA4 GOLPH3L GOPC GORAB GORASP1 GOT2 GPALPP1 GPATCH1 GPC5 GPC6 GPD1L GPER1 GPN2 GPR160 GPR180 GPRIN3 GPX8 GRAMD1B GRB2 GRWD1 GSTA1 GSTA4 GSTP1 GTF2E1 GTF2F2 GTF2H1 GTF2IRD1 GTF3A GTF3C4 GTF3C5 GTPBP8 GTSF1 GUK1 GXYLT1 GYG1 GYS1 H1-2 H2AC11 H2AC6 H2AX H2AZ2 H2BC11 H2BC12 H2BC21 H2BC5 H3C4 H4C8 HACD2 HACE1 HACL1 HARS1 HASPIN HAUS1 HAUS2 HAUS5 HAX1 HBS1L HCLS1 HDAC2 HDAC3 HDAC9 HDDC2 HDHD2 HDIP1 HEATR1 HEATR3 HECA HECTD4 HEPACAM2 HERC6 HEXB HIBADH HIKESHI HINFP HINT1 HINT3 HIP1 HIVEP1 HLTF HMGB1 HMGN3 HNRNPAB HNRNPD HNRNPL HNRNPU HNRNPUL1 HOXA1 HOXA7 HRAS HRK HSBP1L1 HSD17B4 HSF2 HSP90AB1 HSPA4 HSPA9 HSPBAP1 HSPBP1 HSPH1 HTATIP2 HYCC1 HYOU1 IARS1 IARS2 IBTK ICE1 IDNK IFIT2 IFIT3 IFNGR1 IFNGR2 IFRD1 IFRD2 IFT122 IFT22 IFT46 IFT57 IFT81 IFT88 IGSF11 IK IL17RB IL23A IL7R ILDR2 ILF2 ILK ILRUN IMMP1L IMPA2 IMPDH1 IMPDH2 INAFM1 ING2 ING3 INHBE INO80 INPP5E INSIG1 INTS6 IP6K1 IP6K2 IPCEF1 IPO11 IPO5 IQCB1 IQSEC1 IRAK1BP1 IRF3 IRS2 IRX3 ISCA1 ISOC2 ITFG1 ITGAE ITPR3 JAK2 JPT1 JTB KAT2B KAT5 KATNA1 KATNAL1 KBTBD2 KBTBD3 KBTBD6 KBTBD7 KCNK1 KCNMB4 KCNN3 KCNT2 KCTD3 KCTD6 KDM1B KDM2B KDSR KGD4 KHDC4 KIAA0040 KIAA1586 KICS2 KIF15 KIF18A KIF20A KIF9 KIFAP3 KLHDC10 KLHDC3 KLHDC9 KLHL12 KLHL14 KLHL7 KLHL8 KMT2E KMT5A KNTC1 KPNA1 KPNA5 KPTN KRIT1 KRR1 KRT1 KRT2 L3MBTL3 LACC1 LAMB2 LAMTOR2 LAMTOR4 LARP4 LARS1 LARS2 LAT2 LAX1 LBR LEMD3 LENG1 LENG8 LEP LETMD1 LGALS14 LGALS8 LHX2 LIG1 LIG4 LILRA5 LIMD1 LIN9 LIPA LIPI LLPH LMAN1 LMAN2 LMBR1 LMNB1 LNP1 LNX2 LONP2 LOX LPCAT1 LPIN2 LPP LPXN LRBA LRCH3 LRRC1 LRRC32 LRRC34 LRRC4 LRRC47 LRRC57 LRRC58 LRRN1 LRTOMT LRWD1 LSAMP LSG1 LSM5 LSM8 LSS LTAP1 LTV1 LY86 LY9 LYPLAL1 LYRM4 LYSMD1 LZTFL1 MACC1 MAD2L1BP MAEL MALSU1 MALT1 MANEA MAP1B MAP2K3 MAP2K4 MAP3K4 MAP3K7 MAP3K7CL MAP4 MAP4K1 MAP4K2 MAP7 MAPDA MAPKAP1 MAPKAPK5 MARK1 MARK4 MBD1 MBD4 MBNL2 MBOAT7 MCCC1 MCM2 MCM3 MCM7 MCRS1 MCUR1 MDFIC MDH2 MDM2 ME1 ME2 MEA1 MED10 MED11 MED19 MED20 MED22 MED23 MED25 MED27 MED29 MED31 MED4 MEPCE MEST MET METTL16 METTL18 METTL25 METTL25B METTL4 METTL6 MEX3C MFAP1 MFN1 MGA MIA3 MIB1 MICAL1 MICU2 MIF4GD MIMS1 MINPP1 MIOS MIPEP MIS12 MIX23 MKRN1 MKRN2 MLEC MLF1 MLH1 MMAB MMP1 MMP13 MMP3 MMP7 MMUT MOCOS MON1A MPC1 MPC2 MPDU1 MPHOSPH9 MPLKIP MR1 MRE11 MRM2 MRM3 MRPL1 MRPL11 MRPL14 MRPL16 MRPL17 MRPL18 MRPL2 MRPL20 MRPL21 MRPL22 MRPL23 MRPL24 MRPL32 MRPL36 MRPL39 MRPL41 MRPL42 MRPL47 MRPL48 MRPL49 MRPL55 MRPL57 MRPL9 MRPS10 MRPS12 MRPS14 MRPS25 MRPS31 MRPS33 MRPS7 MRRF MT1E MT1F MT1G MT1M MT2A MTA2 MTCH1 MTCH2 MTCL1 MTERF2 MTHFD1L MTIF3 MTMR14 MTMR2 MTR MTRES1 MTRF1 MTUS2 MUS81 MXD3 MYD88 MYEOV MYG1 MYH10 MYL12A MYL12B MYL2 MYL6B MYNN MYO6 MYO7A MZF1 MZT1 N4BP1 NAA38 NAA50 NAAA NABP2 NACA NADK NADSYN1 NAF1 NAMPT NANS NAPA NAPEPLD NAPG NAPSA NARS1 NARS2 NAT10 NAT14 NAXE NBEA NCAPD3 NCAPG2 NCBP2 NCBP2AS2 NCBP3 NCKIPSD NCOA7 NCOR1 NDC80 NDEL1 NDFIP2 NDUFA12 NDUFA2 NDUFA3 NDUFA8 NDUFAF1 NDUFAF3 NDUFAF4 NDUFB2 NDUFB4 NDUFS2 NDUFS3 NDUFS4 NDUFS6 NDUFS8 NDUFV1 NEDD1 NEIL3 NEK1 NEK2 NEK4 NEK7 NEMP1 NENF NETO2 NEURL1B NFKBIB NFKBID NFKBIE NFKBIZ NFYA NFYB NGLY1 NHP2 NICN1 NIPSNAP2 NISCH NIT1 NIT2 NKAPD1 NKIRAS1 NLRC5 NLRP4 NME6 NME7 NNMT NOL4 NOM1 NOP16 NOP53 NOPCHAP1 NOSIP NOX4 NPHP3 NR1D2 NR2C1 NR5A2 NRAS NRCAM NRIP1 NRN1 NSMAF NSUN5 NT5C3A NT5DC1 NT5DC2 NTM NUDT1 NUDT15 NUDT16 NUDT19 NUDT21 NUF2 NUFIP1 NUP107 NUP153 NUP160 NUP205 NUP37 NUP42 NUP43 NUP58 NUP88 NUP93 NUP98 NUSAP1 NVL OBI1 ODF2 OGFOD1 OIP5 OMD OPA1 OPA3 OR51E1 ORAI2 ORC3 ORC5 ORC6 ORMDL2 OSBPL10 OSBPL11 OSBPL8 OSMR OSTM1 OTUB1 OTULIN OVOL3 OXCT1 OXSR1 OXTR P3H2 P4HTM PA2G4 PAF1 PAFAH1B1 PAFAH1B3 PAK2 PAN2 PANK4 PAPOLG PARL PARM1 PARP1 PARP15 PARP3 PARP9 PARPBP PATL2 PAWR PAXIP1 PCBP2 PCCA PCCB PCID2 PCMT1 PCNX2 PCYT1A PDAP1 PDCD1LG2 PDCD2L PDCD5 PDCD6IP PDCL PDE9A PDGFA PDHX PDIA3 PDIA4 PDIA5 PDS5B PDSS2 PDZRN4 PEA15 PEBP1 PEX1 PEX11B PEX3 PEX39 PEX6 PEX7 PFDN2 PFDN5 PFKL PFKM PFN1 PGAM5 PGBD1 PGBD2 PGM3 PHACTR1 PHACTR2 PHF10 PHF11 PHF14 PHF7 PHKB PHLDB3 PHLPP1 PHRF1 PHTF1 PIAS2 PIBF1 PIGM PIGN PIGP PIGR PIGX PIH1D1 PIK3C3 PIK3CG PIK3R4 PIM1 PIMREG PIP PITPNA PKIB PLAC8 PLAGL1 PLCL2 PLEKHA7 PLEKHG2 PLGRKT PLPP1 PLPP6 PLSCR1 PMAIP1 PMEL PMP22 PMPCA PMPCB PMVK PNKP PNPLA8 PNRC1 POC1A POC1B POC5 PODXL POGZ POLA2 POLD2 POLD3 POLE POLH POLQ POLR1D POLR1F POLR2G POLR2I POLR2J POLR3B POLR3C POMP PON2 POP5 POP7 POSTN POT1 POU2F2 PPFIA1 PPFIBP2 PPIA PPIC PPIL1 PPIL4 PPIP5K1 PPP1CC PPP1R15A PPP1R17 PPP1R2 PPP1R35 PPP2R1A PPP4R1 PPP4R2 PPP5C PPP6C PPP6R1 PPWD1 PRCC PRDX5 PRDX6 PRELID1 PREP PRIM1 PRKAB1 PRKAG1 PRKAR2A PRKRIP1 PRMT1 PRMT3 PROK2 PROSER3 PROX1 PRPF19 PRPF3 PRPF31 PRPF4 PRPSAP2 PRRC2B PRSS16 PRSS23 PRUNE1 PRUNE2 PSMA8 PSMB4 PSMB6 PSMB7 PSMC2 PSMC3 PSMC4 PSMD13 PSMD4 PSMD5 PSMD8 PSMG2 PSMG3 PSPH PTCH1 PTGR3 PTOV1 PTPDC1 PTPN13 PTPN22 PTPRCAP PTPRG PTPRH PTPRK PTS PTTG1IP PTX3 PUS10 PUS7 PUS7L PYM1 QRICH1 QSER1 QSOX2 RAB1B RAB21 RAB23 RAB25 RAB3GAP2 RAB4A RABEP1 RABGAP1 RABIF RAC1 RACGAP1 RAD17 RAD23B RAD51 RAI14 RALA RALBP1 RANBP9 RANGRF RAP2A RAPGEF1 RARS1 RARS2 RASA2 RASAL1 RASGRP2 RASL11A RBBP8 RBL2 RBM18 RBM26 RBM28 RBM42 RBM4B RBM5 RBM6 RBMS3 RCL1 RCOR1 REL RELCH REPS1 RER1 REV3L REXO2 RFC2 RFC3 RFC5 RFESD RFLNB RFX5 RFXAP RGCC RGS13 RGS16 RGS4 RGS7 RHOF RHOG RIC1 RIC8A RINT1 RIOK1 RIOK2 RIOX2 RIPOR2 RIT1 RITA1 RLIG1 RLN2 RMDN3 RMI1 RMND1 RNASEH2C RND1 RNF10 RNF121 RNF123 RNF13 RNF138 RNF144B RNF146 RNF168 RNF182 RNF2 RNF20 RNF41 RNF6 RNF8 RNFT2 RNGTT RNMT RO60 RP9 RPA3 RPAP1 RPAP3 RPF2 RPL15 RPL28 RPL35A RPL39L RPP40 RPRD1A RPS6KA1 RPUSD2 RRAS2 RRM1 RRP8 RSBN1 RSPO3 RSPRY1 RSRC1 RTF1 RTN3 RTN4IP1 RTP4 RTTN RUFY1 RUSC1 RUVBL1 RUVBL2 RWDD1 RWDD2B RXYLT1 RYK RYR2 S100A11 SAAL1 SAC3D1 SAE1 SAP18 SAP30L SAR1B SARNP SARS2 SASH1 SAT2 SAXO6 SAYSD1 SBNO1 SC5D SCAF11 SCAF8 SCAMP3 SCAP SCARB2 SCCPDH SCGB1A1 SCNM1 SCO1 SCRN1 SCYL3 SDAD1 SDE2 SDHAF1 SDHAF3 SEC13 SEC16A SEC22C SEC31A SEC61B SEC61G SEH1L SENP5 SERGEF SERINC1 SERPINB3 SERPINC1 SERTAD4 SET SETD6 SETDB2 SF3B4 SF3B5 SFMBT1 SFT2D1 SGCE SGO1 SH2B2 SH3BGRL2 SHCBP1 SHISA5 SHKBP1 SHMT2 SHPRH SHQ1 SIAH1 SIAH2 SIDT1 SIKE1 SIPA1L3 SIRAL1 SIRT5 SKA1 SKA3 SKAP2 SKI SKIL SLAIN1 SLAMF1 SLAMF6 SLC18B1 SLC1A5 SLC25A11 SLC25A13 SLC25A15 SLC25A20 SLC25A36 SLC25A38 SLC29A1 SLC35A1 SLC35A5 SLC35B2 SLC35B3 SLC35F2 SLC35G2 SLC37A1 SLC37A4 SLC39A1 SLC39A6 SLC43A1 SLC46A3 SLC50A1 SLC66A2 SLC7A1 SLC7A10 SLC9D1 SMAD2 SMAD4 SMAP1 SMC2 SMKR1 SMPDL3A SMUG1 SMYD3 SNAP23 SNAP47 SNAPC4 SNAPIN SND1 SNRNP48 SNRPA SNRPC SNRPD1 SNRPD2 SNRPF SNX13 SNX14 SNX20 SNX25 SNX3 SNX4 SNX8 SOCS6 SOD1 SPA17 SPAG7 SPARC SPATS2 SPCS1 SPDL1 SPG11 SPIB SPICE1 SPOCK1 SPP1 SPRING1 SPRTN SPRYD7 SPTLC1 SPTY2D1 SRA1 SRD5A1 SRP9 SRPK1 SRPK2 SRR SRSF9 SS18 SSBP1 SSR2 SSRP1 ST14 ST6GALNAC4 ST7 STAC3 STAG3 STAMBPL1 STAT6 STEAP1B STIP1 STK17A STK33 STK38 STRBP STRN4 STT3A STT3B STX11 STX7 STXBP5 STYXL1 SUCLA2 SUCLG2 SUCO SUDS3 SUGCT SUGT1 SUMF2 SUN1 SUPT5H SURF1 SURF2 SURF4 SURF6 SWI5 SYMPK SYPL1 SYTL1 SYVN1 TAB2 TAC1 TADA1 TAF11 TAF1A TAF1D TAF4B TAF6 TAF8 TAF9 TAGLN2 TALDO1 TAMM41 TARBP1 TARBP2 TARS2 TASOR TATDN3 TAX1BP3 TBC1D13 TBC1D17 TBC1D23 TBC1D5 TBCB TBCCD1 TBPL1 TCTA TCTN1 TDP2 TDRD6 TDRKH TENT4B TENT5A TENT5C TESC TEX10 TEX30 TFB1M TFB2M TFCP2 TFDP1 TFDP2 TFEB TFPI2 TFPT TGDS THBS4 THEMIS THG1L THOC1 THOC7 THRB THUMPD3 THYN1 TIAM2 TIGIT TIMELESS TIMM10 TIMM21 TIMM22 TIMM50 TIMM8B TIMMDC1 TIPRL TM7SF2 TM9SF2 TMA16 TMCO1 TMED2 TMED4 TMEM106B TMEM106C TMEM116 TMEM117 TMEM126A TMEM126B TMEM143 TMEM147 TMEM14A TMEM14C TMEM150C TMEM160 TMEM170B TMEM181 TMEM200A TMEM203 TMEM220 TMEM223 TMEM242 TMEM245 TMEM248 TMEM258 TMEM263 TMEM39A TMEM41A TMEM41B TMEM43 TMEM60 TMEM9 TMEM94 TMF1 TMOD1 TMT1A TMTC4 TMX3 TNFAIP2 TNFRSF14 TNFSF4 TOMM7 TOMM70 TOP2B TOPBP1 TOR1B TOX TP53BP2 TPD52L1 TPGS2 TPP2 TPRG1L TPST1 TRAF3IP2 TRAIP TRANK1 TRAPPC1 TRAPPC11 TRAPPC8 TRIAP1 TRIM11 TRIM13 TRIM28 TRIM32 TRIM33 TRIM4 TRIM68 TRIM69 TRIP6 TRMT10C TRMT11 TRMT1L TRNT1 TROAP TRPC1 TRPM4 TRPT1 TRRAP TRUB2 TSC1 TSC22D1 TSEN2 TSEN34 TSFM TSHZ1 TSPAN13 TSPAN33 TSPYL1 TSPYL4 TSR1 TSSC4 TTC1 TTC13 TTC14 TTC19 TTC21A TTC33 TTF1 TTF2 TUBA1C TUBB4B TUBB6 TUBE1 TUBGCP3 TUBGCP4 TUFT1 TULP4 TUT7 TWSG1 TXNDC15 TXNDC17 TXNL1 TXNL4A TXNRD1 TYMS TYW1 U2SURP UAP1 UBA2 UBA5 UBA7 UBE2D2 UBE2E2 UBE2G1 UBE2H UBE2J1 UBE2M UBE2T UBP1 UBQLN1 UBR1 UBXN7 UEVLD UFC1 UFL1 UFM1 UFSP1 UFSP2 UGCG UHMK1 UIMC1 ULK2 UMODL1 UMPS UNC119B UNG UPF3A UQCC3 UQCC6 UQCRC1 UQCRQ URM1 USF1 USO1 USP12 USP14 USP19 USP21 USP28 USP30 USP4 USP44 USP45 USP47 USP49 USPL1 UTP14C UTP15 UTP25 UTRN VAMP4 VANGL2 VAV1 VCAN VEZT VKORC1L1 VNN2 VPS35 VPS39 VPS45 VPS4B VPS50 VPS51 VPS72 VPS8 VRK3 VTA1 WASF1 WASHC3 WBP4 WDFY3 WDR26 WDR48 WDR53 WDR5B WDR74 WDR76 WEE1 WIPI2 WRAP73 WTAP XAF1 XRCC1 XRCC4 XRN1 YAE1 YAF2 YBEY YEATS2 YEATS4 YIF1A YIF1B YIPF3 YKT6 YY1AP1 ZBTB2 ZBTB26 ZBTB32 ZBTB34 ZBTB4 ZBTB41 ZBTB43 ZBTB6 ZC3H11A ZC3H4 ZCCHC10 ZCCHC2 ZCCHC8 ZCCHC9 ZCRB1 ZDHHC13 ZDHHC23 ZEB2 ZFAND2A ZFP3 ZFP82 ZFYVE19 ZIC2 ZIK1 ZKSCAN4 ZKSCAN5 ZMYM5 ZNF106 ZNF12 ZNF134 ZNF138 ZNF140 ZNF160 ZNF165 ZNF18 ZNF180 ZNF184 ZNF189 ZNF195 ZNF197 ZNF211 ZNF227 ZNF232 ZNF235 ZNF24 ZNF256 ZNF273 ZNF274 ZNF277 ZNF281 ZNF292 ZNF296 ZNF3 ZNF304 ZNF318 ZNF329 ZNF35 ZNF383 ZNF394 ZNF397 ZNF404 ZNF415 ZNF416 ZNF418 ZNF420 ZNF428 ZNF444 ZNF445 ZNF45 ZNF473 ZNF480 ZNF507 ZNF510 ZNF526 ZNF530 ZNF550 ZNF567 ZNF571 ZNF574 ZNF575 ZNF586 ZNF587 ZNF589 ZNF593 ZNF594 ZNF600 ZNF606 ZNF610 ZNF611 ZNF614 ZNF622 ZNF628 ZNF639 ZNF665 ZNF667 ZNF670 ZNF680 ZNF687 ZNF765 ZNF766 ZNF776 ZNF784 ZNF79 ZNF808 ZNF813 ZNF814 ZNF850 ZNF891 ZNF92 ZNHIT1 ZNHIT2 ZNRD2 ZPR1 ZSCAN16 ZSCAN18 ZSCAN21 ZSCAN29 ZSCAN30 ZSWIM7 ZUP1 ZW10

Column: 41467_2021_27704_MOESM4_ESM.xlsx-DLBCL_DEG-VENN_diagramm_-_Figure_1e
Caption: genes listed in the Cancer Gene Census19 (Fig. 1c, upper panel and Supplementary Data **2**)  Supplementary Data 2
Genes (350): AANAT ABCB1 ACACB ADRB2 AJUBA AKNA ALG14 ANKRD44 ARHGAP17 ARID3B ARID5B ARIH1 ASAP1 ATF7 ATP13A3 ATRNL1 ATXN7L1 B4GALT5 BAIAP2 BCL2L1 BCL2L11 BICRA BMAL1 BRWD3 BTK C8orf44-SGK3 CABCOCO1 CACNA1E CACNB1 CAMK2G CAPZA1 CAPZA2 CBLB CCDC125 CCDC146 CCDC6 CCND3 CCNT2 CD47 CDC37L1 CDC42 CDC42SE2 CDC6 CDK12 CDKAL1 CELF4 CFAP251 CFAP43 CHST3 CMTM6 CMTR1 CNOT1 CNOT2 COMMD3-BMI1 COMMD6 COX5A CPLX2 CPN1 CREBBP CREBRF CSDE1 CTNNB1 CTSE CUEDC1 CYRIA CYRIB DARS1 DCPS DDX6 DENND4B DGKA DGKG DIPK1A DLK1 DNAJC15 DNM3 DSTYK DTX2 DYM EIF2D EIF3D EIF4G2 EML1 EML4 ENO1 ENTHD1 ENTPD7 EPB41L4B ERG ETS1 EXOC2 EXOC3L1 F12 FAM117A FAM149B1 FAM178B FAM20B FBXL17 FBXW7 FEM1C FGFR1 FGFR2 FKBP8 FOXM1 FOXP1 FRS2 FUBP1 FXR1 G3BP1 GALNT14 GATA2 GFI1B GJA3 GM2A GMDS GNAS GPBP1 GPRC5C GSE1 GSK3B GTF3C6 H3C1 H3C3 H6PD HDAC7 HES6 HFM1 HIKESHI HLCS HNRNPR HNRNPU HPF1 HSDL1 ICE2 IGF2BP3 IL12A IMMT ING1 IPO7 IRAG1 IRF2 ITPR2 IVD JAKMIP1 JARID2 KANSL1 KCNMB3 KCTD2 KDM4A KDM6A KIAA1958 KLHDC1 KPNA3 KRT222 LBH LEO1 LMO4 LMTK2 LSM12 MACROH2A1 MAN1A1 MAP3K14 MAP3K8 MAPRE2 MASP2 MATR3 MBP MCL1 MCOLN3 MED13L METTL3 MLLT10 MORN3 MPPE1 MRTFA MSL1 MSN MSRA MTPN MUL1 MYB MYLIP MYO1D MYOM1 NAP1L1 NAV2 NCBP1 NCOA2 NEDD4L NFATC1 NFKB1 NR1H2 NR2C2 NSMCE1 NSMCE2 NUAK2 NUCKS1 NUP210 OR2Z1 OR6S1 OSBPL3 OTUB2 OTUD5 OXR1 PARP8 PCED1B PCMTD1 PDZD2 PGAP2 PHF21A PICALM PLEK2 PPP2R5C PPP3CA PRAG1 PRDM16 PRIMPOL PRRC2C PSPC1 PTP4A3 PTPN2 PTPRJ PUM1 RAB9A RAF1 RAMP1 RAP1A RASSF3 RB1 RCBTB2 REEP3 RELN RELT RFC4 RLIM RNASEH2B RNF115 RNF144A RNF157 RNLS ROCK2 RPF1 RPS20 RPS6KA5 RREB1 RRP1 SCML4 SCN8A SEC11C SEC63 SELL SEMA4D SENP6 SF3A2 SFI1 SGK1 SH3BP5 SIMC1 SLC16A1 SLC20A2 SLC25A45 SLC35E3 SLC38A1 SLC44A3 SLC44A4 SLF2 SMAD7 SMPD3 SMS SNRNP70 SNX5 SOST SP140L SP2 SP3 SPATA13 SPECC1L SPIN1 SRP68 SRRM2 SSMEM1 STK10 STK26 STOML1 STX17 STX8 SUPT16H SUV39H1 SUZ12 SYNE3 TBC1D14 TBC1D15 TBCA TBCC TBL1XR1 TCF20 TCF4 TEC TFAP4 TGFBR2 THRAP3 TLE3 TMEM163 TMEM243 TNIP1 TNNI2 TNPO2 TNPO3 TNRC18 TNRC6C TPM3 TPM4 TRAF3 TRAF3IP3 TRIM8 TRIO TSPAN14 TULP2 UBASH3A UBE2D3 UBE2E1 UBE2N UBE4B UBL7 UBXN11 UMAD1 WASF2 WDR82 WWOX XPNPEP2 XXYLT1 YWHAE ZBTB1 ZBTB35 ZBTB7A ZDHHC19 ZEB1 ZFP36L2 ZFPM1 ZFX ZMIZ1 ZNF207 ZNF208 ZNF268 ZNF516 ZNF616 ZNF664 ZNF704 ZNRF2 ZNRF3

Column: 41467_2021_27704_MOESM4_ESM.xlsx-DLBCL_DEG-Unnamed_2
Caption: genes listed in the Cancer Gene Census19 (Fig. 1c, upper panel and Supplementary Data **2**)  Supplementary Data 2
Genes (423): ACAP2 ACVRL1 ADD3 ADGRE5 AFF1 AFF3 AGO2 AGPAT3 AHNAK AICDA AKAP12 AKAP13 AKR1A1 AKT2 ANKRD11 ANKRD17 ANKRD28 ANKS1A ANP32B ANTXR1 APC API5 ARHGAP11A ARHGDIB ARHGEF3 ARID1A ARID1B ARID3A ARMC9 ATF7IP ATP10D ATP11B ATP1B3 B3GNT2 BACH2 BAZ2B BCL11A BCL2L12 BCOR BFSP2 BHLHE41 BLNK BMI1 BOD1L1 BRAF BTD C9orf85 CALR CAMK2D CBL CCM2 CCND1 CCNG2 CCR7 CD180 CD38 CD80 CDCA2 CDK13 CDK17 CDK19 CDKL3 CELF2 CELSR1 CENPV CEP164 CEP97 CHD1 CHD9 CMSS1 CNOT6L COL4A2 COP1 COQ2 CORO1C CRACDL CRTC3 CTCF CTNNA1 CTSK CUL3 CUX1 CXCR4 CXXC5 CYFIP2 CYTH1 CYTIP DAPP1 DCUN1D1 DENND4A DGKD DHX15 DHX40 DIDO1 DOCK10 DOCK9 DPP8 DYRK1A E2F2 EBF1 EDEM1 EFNA1 EIF4B ELF1 ELMO1 EPS15L1 ERF ETFBKMT ETV6 EZH2 FAM43A FBXO11 FBXO42 FCRL1 FGD2 FGFR1OP2 FLAD1 FLI1 FNBP1 FOXC1 FOXN3 FOXO1 FRAT1 FRYL FYN FYTTD1 GALNT7 GATA3 GCNT1 GFOD1 GGA1 GIMAP4 GLO1 GNA13 GNAQ GNB1 GNG12 GNG7 GPATCH8 GPM6B GTF2A1 HEG1 HIPK1 HIPK2 HIVEP2 HJURP HMBS HNRNPC HNRNPF HVCN1 IER5 IFNG IKZF1 IKZF3 IL10RA IL17RA ILDR1 INPP5D IQGAP1 IRAG2 IRF2BP2 IRF4 IRF8 ITPK1 ITPKB ITSN2 JADE1 JAK1 JAK3 JAZF1 KANSL2 KCTD5 KIAA1671 KLF3 KMO KMT2C KSR1 KTN1 LCP1 LEPROTL1 LIMS1 LNPEP LRCH1 LRRC4C LRRC8C LSM14A LSM6 LTA MAML2 MAML3 MAP3K1 MAP3K5 MAP4K4 MAP4K5 MARCHF1 MAST4 MBNL1 MCPH1 MCTP2 MECOM MED12L MEF2C METAP2 MGAT4A MID1 MILR1 MLLT3 MND1 MSI2 MTA3 MTDH MTSS1 MYBL1 MYC MYO1E NAA15 NAA16 NDST1 NEDD9 NFIA NFYC NIPBL NOD2 NOTCH2 NR3C1 NT5C2 NUDT3 NUP58 OARD1 OSBPL9 P2RX7 PABPC1 PAG1 PAN3 PARVB PDE3B PDLIM3 PDLIM5 PECAM1 PHF6 PHIP PIK3AP1 PIK3C2B PIK3CD PIK3R1 PIP4K2A PKD2L2 PKIG PLAU PLAUR PLEKHA2 PLEKHF2 PLPP3 PLXNC1 PNISR POLI POLR1C POU2AF1 POU2F1 PPP1CA PPP1R12A PPP3CC PRDM1 PRDM10 PRDM2 PRIM2 PRKCB PRKCD PRKCE PSMA3 PTBP2 PTBP3 PTEN PTK2B PTP4A2 PTPN1 PTPN12 PTPRC PWP2 QPRT RAB10 RABGAP1L RAD21 RAD51B RALGPS2 RAPGEF5 RASA3 RASGRF1 RASGRP1 RASGRP3 RBBP6 RBM27 RBM47 RBMS1 RBPMS RCC2 RCSD1 RECK RENBP RERE REST RFX7 RGL1 RHOA RHOBTB2 RHOQ RIN3 RIPOR2 RMND5B RPN1 RPRD2 RUBCNL RUNX1 RUNX2 RUNX3 SCAF4 SCMH1 SDCCAG8 SEC24A SELENON SEMA4B SENP1 SERBP1 SERINC5 SERP1 SESN1 SESN3 SETD2 SETD3 SF1 SF3B1 SGK3 SGMS1 SH3KBP1 SHE SIPA1L2 SLC16A4 SLC25A19 SLC25A51 SLC39A13 SLC49A4 SLC7A7 SLC9A7 SMARCC1 SMC4 SMCHD1 SMIM14 SNX2 SNX30 SNX9 SOCS2 SORL1 SOS1 SOX4 SOX5 SP1 SP140 SPRED2 SREBF2 SRGAP2 SRGN SRSF3 SSBP3 SSH2 ST3GAL6 ST6GAL1 ST8SIA4 STAG1 STAG2 STK24 SUSD1 SUSD3 SWAP70 SYF2 SYK SYNPO TBC1D1 TBXAS1 TCF12 TFE3 TFRC TG TGIF1 TIFA TMCC3 TMEM131 TMEM255A TMPO TMSB10 TNFAIP8 TNFRSF13B TNKS TNRC6B TOR1AIP1 TPR TRAK1 TTC28 TTC7B UBAC2 UCK2 UHRF2 USP3 UVRAG VGLL4 VPS37B VWA8 WDFY4 WDR81 WDTC1 XPO4 XPOT XRCC6 XYLT1 YLPM1 YWHAZ ZCCHC7 ZFAND3 ZFHX3 ZNF217 ZNF407 ZNF608 ZNF710 ZNRF1
